Paper: PMC9668736
Source: Rummagene, which extracts columns of genes from supplementary tables. Genes are given as human symbols even where the study used another organism, and not in the table's order.

Column: mmc11.xls-Sheet1-Unnamed_1
Caption: Table S11
Genes (547): TM9SF4, MON2, UBA2, HDAC9, USP6NL, MOXD1, AGMO, THRB, CPB2, ZHX3, ADAMTSL1, DAPP1, DDR2, TBPL1, TTN, XRCC6, PTGER3, NOVA1, MDH1B, CDC42BPA, CACNA2D3, PRDM1, C1D, PTPRK, CSPP1, CEP128, DTNBP1, NCALD, ADGRL3, BBS4, ACVR1C, VEGFC, NFX1, CMC2, RAP1GDS1, TMEM108, GPCPD1, CEP41, TMEM87B, HK2, SREK1IP1, CACNA2D1, TNR, MTMR9, ITGBL1, MALRD1, ERC2, IMMP2L, APLF, TENM3, ADGRE1, FAM13A, ERO1B, TTC39B, PIK3C2G, LONRF1, SOX5, ASB4, KIAA1958, SLC10A7, AFG1L, ZNF655, QTMAN, TTLL7, ADAMTS15, SPTLC3, PIAS1, RUNX1T1, GMDS, SPA17, NCAM1, CRLF3, NAB1, DYM, TMEM33, AKAP9, SNAP91, RUNX3, THEMIS, VARS2, CTTNBP2NL, VPS45, EFCAB7, TMEM132B, PIK3CB, CCDC148, MLF1, UGGT2, GFRA1, MAP3K13, SULF2, PDE5A, TMEFF2, TRERF1, CACNB2, SYNJ2, ITGA9, ZDHHC2, SLC12A6, KLHL8, SH3PXD2A, MCTP2, LANCL1, LEPROTL1, ZFYVE9, MVB12B, CORIN, AUTS2, CAGE1, SLC39A10, INSC, TMEM151B, BRWD1, LRIG3, GALNT2, SYTL2, FANCC, PLEKHA3, MYH15, SLIT2, SPATA6, ASCC3, METTL25, CFAP70, MEOX2, EPB41L4A, EEA1, HIPK3, CRTAP, DCAF13, EML4, NFATC2IP, KBTBD11, FRMPD1, PALMD, ABCC11, TUSC3, SYDE2, ALMS1, STARD3NL, MTCL3, RBBP5, LHFPL6, RYR2, RND1, TAOK3, CRTC3, KIF18A, DPP6, PCDH9, EP400, MDGA1, KCNIP4, CHN2, PRRX1, MGA, HSPA9, SORBS2, HELZ, LY96, LEF1, FAM117B, CCDC170, SNX29, IARS2, ULK4, CDH13, SDK1, PKP4, TCF21, GFPT1, LZTFL1, HSD17B12, CDK19, DPM1, SCARB1, SULF1, PSME4, FGF12, GLCCI1, RBPJ, FIGN, NAV3, ACO2, ARID2, RYK, ZCCHC7, SLC35F1, PDCD1LG2, LAMA2, KLF12, NFATC3, MDM2, MCPH1, PDE1A, GREB1L, FBN1, VTI1A, VGLL4, ARHGEF26, AMIGO2, MAGI1, CAT, EXOSC8, PELI1, OSBPL5, PDE4D, PSMA3, LRRTM4, MYOM1, NUP155, FOXP2, GCC2, PRELID2, LRMDA, MECOM, CNTN1, DEK, TCF7L1, DHTKD1, BAALC, B3GALNT2, ADGRL4, KIF20B, HYDIN, MBNL2, PIGG, DIAPH1, TPK1, GRIK2, TNRC6A, CDK6, ARHGAP15, ARHGAP32, LDLRAD4, SLC10A1, DCLK1, ZCCHC10, PLCL2, DGKB, ASPH, TFPT, DIS3L2, ADD1, WDR70, SPOCK1, ACOT11, FAF1, ATP1A1, GHR, RCL1, DNAJB9, CAPN8, ECI2, CDH18, SEMA5B, PCSK5, MANSC1, PLOD2, LRBA, HPCAL1, SPAG17, WASHC4, TDG, ZNF148, CD44, FSTL4, MYLK3, ARL5C, VPS37A, CTLA4, SETBP1, RC3H2, MAP2, ABCA3, ADAMTS18, SFXN5, BAG3, PLCL1, PAX2, UPF2, TNS3, PPFIBP1, CRADD, MDN1, CADPS, HHAT, ZNF438, PIK3CD, FBXL7, TMEM232, MYO7B, MTA3, MACROD2, FSTL5, CAPN15, ROBO1, ANTXR1, KDM7A, CCDC81, RPRD2, LRRC7, PRKG1, DLGAP4, RAPGEF4, TNRC6B, FNBP1L, NRCAM, CAMK1D, JCAD, RNF144A, EPB41L5, TMEM266, DOCK8, ZFAT, MYO3B, IFNAR2, CEP57, IQCH, TRPV4, MYOF, ABTB2, FPGT, ABCC9, KCTD8, KAZN, KIF13B, ASAP1, ATP6V1C2, CWC27, PDE4DIP, KLF7, PSD3, ACVR1, RNF157, RBFOX2, GNA14, CRPPA, WDR1, TMEM50B, BSPRY, SLK, ETV6, CAV3, SGCD, MYO5A, ZNF385D, FMNL2, CMTM8, ENPP5, MED13L, CCSER1, SEPTIN7, PPP2R5A, ADAMTSL3, NBAS, TBC1D30, CBS, TMTC2, NSD1, ROR1, NRG2, NEO1, LAPTM4B, ABCA12, LIFR, ACSS3, GSDME, OXSR1, ANKRD13C, ANTXR2, RCOR1, LUZP2, TSGA10, RPS6KA2, WDPCP, PICALM, MIPOL1, RPTOR, EPS15L1, DCDC2, PRLR, ANGPT1, HPS1, BACH2, P4HA1, PHF14, CPEB3, BABAM2, WDR47, MCFD2, ZFP64, ZMAT4, DOCK4, STRN3, CNOT6L, SIPA1L2, SLC43A3, MYCBP2, DIP2C, FRYL, PTPN3, TMOD3, SLC25A20, UTRN, CLYBL, WDR59, MSRA, LRRIQ3, NFASC, SMAD5, LIN52, RSL24D1, ABI1, FKBP1B, UBE3D, CMSS1, STOML3, DOCK1, ACTN1, TBC1D5, MTMR12, TOX, PHACTR2, BARD1, NFIA, DLGAP1, ADGRG7, TNIK, AAK1, ARHGEF4, RAD23B, PIPOX, TRAPPC9, TGFBR3, ADAMTS12, EGFLAM, STARD13, NUP35, SBF2, TBC1D23, TP63, SLC12A3, KIRREL3, UMPS, ATF6, SHC4, PTPN2, RIMS2, KMT2C, FERMT3, TSC22D1, ARAP2, EYA1, SSH2, SH3D19, EFEMP1, BANP, PARD3, FARS2, MEF2A, DYNC2H1, THSD7B, ADCY10, NAALADL2, FBXW11, NXPH1, LMNA, OXR1, TTLL5, CCDC88A, TP53BP2, PDZD2, NUP210L, DCAF6, LRP1B, USP21, GOSR1, DMRT1, FHIT, ZBTB44, ALK, LRRC8C, EIF4A3, RSF1, PDE2A, EXTL3, MGAT5, PAPPA2, ASH1L, AFF3, CYP19A1, RABGAP1L, STIL, CLEC16A, CNOT4, ATR, CDON, PLCB1, ZNF177, MYO3A, HHLA2, CWF19L2, ASPM, WRN, RALGAPA1, ESR1, BARX2, NCOR2, MAN2A1, PARP12, DDX50, LPAR3, SESTD1, ENOX1, CNOT9, TNC, SPPL3, PCCA, TMEM163, CNOT6, RBMS3, ZNF605, CDK14, SRPK2, ANKRD44, CAND1, RMND1, CNOT10, UNC50, PPM1K, MCM9, MKLN1, RASAL2, TMX2, MNAT1, PCNX2, GALNT13, SLC29A3, GAD2, UACA, KCNT2, KLHL24, TMEM117, MYO10, ATP10B, TCF4

Column: mmc4.xls-upregulated_DEGs-Unnamed_2
Caption: Table S4
Genes (662): CCND1, GPT2, WNK2, STARD10, PDLIM4, SMPDL3B, GRIK5, CFAP45, CPE, FOXF1, ANKRD37, P3H1, ENTPD7, BCAN, VEGFA, EAF2, SLC3A2, TOM1L1, MMP13, RBBP9, RRAGD, KCNK1, PTN, AQP5, PRAG1, CPED1, PROM1, PM20D2, ENPP5, BMX, MFAP3L, INPP5D, LGR4, XDH, SRXN1, ERGIC2, RAB27B, PALM, SOX11, DPYSL4, NAAA, PREX2, CEMIP2, SYNC, SCNN1G, SIM1, IGF2BP3, RAD51B, CDKL2, CYP39A1, BDKRB2, CEP97, YDJC, SHROOM1, NCAM1, MANF, CABP2, PKP2, CRY2, PPP4R4, ERG, PAPSS2, GLB1, MACROH2A2, TPRKB, MMP28, PAX8, PDE1C, DNAJB9, PLAG1, ALDOC, HBEGF, AFMID, CALR, ELL3, BCL6, ARRDC3, ATP8B4, PON1, AGA, GPR143, CTSZ, SLC52A3, NDRG4, WNT5A, SLC50A1, HAT1, LPCAT2, LIPM, RGS10, PAK1, NCKAP1L, ARSJ, CLSTN3, HAUS1, NUDT13, TLL2, PRICKLE1, TPH2, ATL1, GRIA1, SULF1, BRSK1, RASSF2, PACSIN3, STAG3, DUSP6, HSPA5, PAX9, TLX2, CHI3L1, PLIN1, AQP3, PYCARD, CABP4, EMC7, ZDHHC15, VPS37D, TMEM35A, VAX1, GALM, ADAMTS12, ECI1, PITX3, POGLUT2, WNT6, MYB, PHYH, ZRANB3, PDIA4, HPSE, RBM24, NOS2, RPS6KA1, RDM1, CREBL2, RYR2, UGGT2, NBEA, NEIL2, SPCS3, EML1, NQO1, KDELR3, P4HA2, PRTN3, SYT5, UAP1, HSPA1L, DENND1C, IVNS1ABP, TMEM266, FAM131B, PORCN, MME, LPAR1, SPTLC3, KLF11, FZD6, PRR7, ITGA8, AKR1A1, NUCB2, MMP16, MDH1B, BBS4, MTHFD2L, PCDH1, S100A8, TXNRD1, SLC22A16, DGKA, TBX3, GM2A, MASP1, HDX, EGR3, MSTN, MTTP, SLC26A11, ITM2B, FAM114A1, TEK, SEMA4F, CSGALNACT1, MANBA, ARL3, P4HA1, CDK2, TCEA2, ALG8, SULT4A1, ASIC1, CD14, ARSL, CREB5, TMEM14A, ADAMTS20, FKBP7, TUB, INPP4B, TMEM39A, ACTN3, SH3BGRL2, ADPGK, CCNE1, TSPAN15, ITGA11, LSAMP, GALNT6, EXTL2, FBXO5, IRX5, ELANE, HHIPL1, ELOVL4, H1-0, POLD2, CRABP2, DGAT2, SNCAIP, SHISA5, OSBPL3, MMP3, ST8SIA5, FGFRL1, PDIA6, BCHE, CDKL5, AR, IRF5, AGMO, PITX2, SPP1, PRXL2B, AGAP2, CFTR, TNFAIP8, MXI1, TMCC3, OSGEP, NFATC2, CCN4, TES, TRPS1, IRX3, DENND2C, BLNK, OTUB2, NDRG1, CYP46A1, TRIM45, CTLA4, HACD4, NRL, CERS4, NT5DC1, LAMA3, MESD, MR1, TIAM1, FRK, CAMK2N2, ITM2C, DLG2, VKORC1, NOTCH3, HES4, PLOD2, CREB3L2, DRC9, TBX5, FMO3, ELOVL3, BEND6, BAALC, PCSK6, FGF2, CMBL, HGF, PAX6, EXO1, BRSK2, SEC16B, CSPG5, PTGIS, VASH1, CEBPA, TCF7, MST1R, PIP5KL1, ERN2, GLIS1, PTPRR, RAB3A, SCD5, GPC1, FN1, ITGB8, GSTM3, LBH, HAAO, ARSI, CCDC3, MAP2K6, PSTPIP2, PARM1, FZD10, P3H3, ALDH1L2, ADAMTS4, CAMKK2, HEY1, AIG1, SSTR2, CHEK2, MAGEL2, LRPAP1, DLX4, STC2, WNT5B, DDO, DGUOK, TACC2, BCL6B, GJA1, SYCE2, RELB, ERO1B, SNRPA1, FEZ1, LPXN, LLGL2, S1PR1, MMD, NSMF, FOXP2, ICAM5, LRP4, PCSK1, CKB, CHD1L, ABHD2, RIC3, PBX4, EHF, CXCR4, NUCB1, CALU, UBE2QL1, MIP, CDA, INPP5J, GALNT12, IL11, LIPG, DAAM1, ADGRG6, IGFBP1, ERO1A, PAK3, DECR1, AK7, RETREG1, CDKN1A, FLRT3, ENTPD5, PERP, LMAN1, TMED10, FAM3C, TUBD1, ENTPD3, MXD3, ETV3, CALB1, PRKD2, CPT1C, FKBP10, GMPR, EBPL, AP1S1, STX1A, METTL27, C10orf90, HLTF, EEF1AKMT4-ECE2, SOAT1, DLG4, HSP90B1, CTSO, ALOX12, HSPA6, UNC13D, BACE2, FBXO2, SOD1, PRDX4, TLR2, NIBAN1, ISL1, MAN1A1, EMP2, BACH2, DGKE, CDH13, CDH6, PIGB, TFRC, DYSF, CD274, SERPINH1, RASSF9, PSPH, PFKFB1, CAMK4, GALC, OLR1, WNT11, FGF7, ISL2, CTSB, DDC, EIF2AK3, IER5, SLC6A4, GASK1A, AMPD3, JUN, PPIP5K1, MEIS1, IQCB1, HMOX1, CTH, MMP12, TMEM100, HOXB9, TBX2, CHST2, CLDN4, PFKM, APBB3, GPC2, PMVK, ABCA2, FOXA1, DUSP5, PRKCB, PPP2R3C, RFLNB, ENTPD2, TMC8, TGFB3, PDE9A, GALNT5, SIX4, GPAT3, ALOX12B, CBX2, ATF3, TRIB3, AMDHD1, ATP7B, DTL, DNM1, MYRFL, TRIQK, ASPH, HERPUD1, SMOX, GHDC, HILPDA, ARV1, ATG16L2, C1orf116, SOX9, ZNF711, NRG1, MSH2, KCNH2, ARRDC4, MEST, ZBED3, NT5E, DLG3, SERPINE2, PGR, PCBD1, ANKRD61, ENO2, LOXL2, ZC3H8, SALL4, CYP7B1, RPP25, PLCL1, ECE1, P3H2, NECAB3, TCIM, PCYT1B, RNF112, IL1A, NOD2, COL1A2, FEN1, IFI30, PLA2G7, SLC7A14, EGR1, CLVS1, PDE10A, ARHGDIG, PRG4, LDHC, JAKMIP3, FLNC, RELT, JAKMIP2, TRPM4, JAM3, MPPE1, CEP85, HDAC9, NOL4L, ST8SIA4, FOSB, PNPLA3, CHODL, RASAL1, PACSIN1, TNFAIP3, SLC7A11, ADAMTS9, THEM4, VSIG10L, MYH6, RORC, ESR1, EPHB1, PM20D1, PRSS33, TLR8, HEY2, HSPA2, FIBIN, PLEKHM3, RCN3, SEC23A, FMO5, PFKFB3, GLA, B3GALNT2, QSOX1, SGCE, SLC16A13, RFX5, ASPHD2, HOXB8, CLIC2, RPAIN, SLC9A7, PDE4B, PLA2G4A, MLEC, USH1C, TBC1D8B, BHLHE41, NSG1, INPP5B, PRNP, RRN3, GDA, ENTPD4, SV2A, PTPDC1, TMTC4, SYT3, CENPH, FGFR3, STEAP2, TMEM50B, CD44, UPP1, PRCP, GRAMD1B, MYCL, HERC6, NPL, SLC35G2, CHAC1, NEURL1B, FOXC2, PLAT, CREB3L3, DOP1B, RNF128, PLD1, RAD51AP1, PLIN2, RAB38, FLT1, IFT57, DOCK10, PDE6A, CLDN1, TAF12, SCN1A, CYRIA, PIGK, MCIDAS, SRGN, TXNDC12, PTGS2, BCAR3, CYBA, ST3GAL6, EMID1, PLCH1, MGLL, TRIM47, PDE3B, ZIC2, NOCT, PMAIP1, ZKSCAN4, GET1, ANXA13, ANKRD1, PLEKHH2, BCAT1, SSR2, TM6SF2, C18orf32, MMP17, C2CD4C, MEIS3, CSPG4, F10, RNF213, DLX3, FOS, ANPEP, RAB6B, APLP1, MAK, NBL1, GLI1, TLE2, MDGA1, BET1L, PSAT1, SIL1, EPHB2, LHX8, NT5C, MCM6, ACER2, PLOD1, ANK3, KPNA5, ARL4A

Column: mmc4.xls-downregulated_DEGs-Unnamed_2
Caption: Table S4
Genes (572): TULP1, USP49, PPM1H, SMAD7, HOXC11, TNS2, NEK11, CRKL, STIM1, PNPLA4, DUSP2, AIF1, TNS1, PXN, SH3RF2, NHEJ1, SNX10, RASGRP2, NR5A2, REV3L, MACO1, ITGA2, PLAGL1, BMAL2, FGFR4, RAC1, H2BC21, EPB41L4B, AKAP12, ZNF529, CDKN1C, RUNX1T1, MT3, PLEKHG1, RET, RIGI, H2AC21, GCFC2, TBX15, SLC2A4, SAMD9, ENPP1, HRH1, IRAK1, VDR, CDS1, HDAC4, CTIF, SFRP1, CREBZF, KLF16, S100A6, SBF2, TCF7L1, ROCK2, KAZN, DENND1B, YWHAH, KLF7, LMNB1, TOX, SIRT1, GREM1, PAX1, HLX, EBF1, CERS6, ALPL, ZFPM2, ZNF641, LTBR, GLI3, IL15, IRF2, HSF5, SHFL, ZZEF1, BMP4, LDOC1, RARB, MCRS1, NOX4, ABCA1, TRABD2B, SMPD3, LEF1, CLSTN2, PTPN21, CABLES1, LHX2, PADI3, AIF1L, RNF19B, RGCC, NMNAT3, TBC1D4, KLF2, ATP2A3, HHAT, HOXC10, LPP, APBB1IP, CADPS2, PNLDC1, RERE, IGF1, SORBS2, SKI, BEND3, VAX2, ING3, H1-5, HS3ST2, MX1, CMKLR2, CRTC1, SCLY, MNT, WNT4, HOXC4, CTBP1, NCOR1, HHEX, PIP5K1B, ZFP1, SULF2, FOXE1, EPB41, PARP14, PAQR8, ASL, TBX20, ASPA, GSDME, CDC42EP2, GDAP1, LYN, STON2, PTPRG, HOXC12, PLAU, PC, SEMA6D, RUFY1, H1-3, CYP24A1, LDLRAP1, SYNPO, FAM20C, MAPK7, DHX58, BCL2, DOCK3, GTF3C4, AVPR1A, CD36, STAG1, FOXK1, NOSTRIN, MYF6, ARNT2, HOXD9, DKK1, CPEB3, FITM1, PGBD5, ARAF, ADRA2B, NR1H3, TCF7L2, KLF8, MAN1C1, USP2, KCNQ1, PTPN6, PLCB4, SAMHD1, CTSL, ACTN2, RAPGEF3, POLM, DAPK3, DMRT2, PRKG1, ST3GAL3, HACL1, HTRA3, TSHZ3, ACOT11, PHLDA3, MVB12B, STAT5B, RBP1, RGS1, CALCRL, NUAK2, GLIS2, ARMC5, NFIB, XK, CA4, SPATS2L, DNAAF1, ZP2, CTSK, ACTG1, SMARCA1, GRAMD2A, CAVIN1, ABHD16B, JAZF1, FAM76A, HOXD4, SYNPO2, ZBED5, TEAD4, DPEP1, SCARA5, PDGFA, ERAP1, NTN3, PRMT2, SMPDL3A, LUC7L3, FOXRED2, JPH3, ADAMTS5, H2BC15, HNMT, SAMSN1, SEZ6, CMPK2, PDGFC, IL33R, IRF9, EDA, LIMS2, HDAC11, BMP7, MYOCD, VNN2, MLKL, EPHA4, TGM2, CTDSP1, GNA13, ADAMTS3, PYGM, KIF16B, RHOG, ZNF628, TNP2, SESN1, MGAT5B, CA3, NCF1, IL4R, NSD1, MDK, PPARGC1A, GSC, MYL9, IP6K1, CARD14, ARSB, NAV2, PLEC, NHS, DUSP4, TRIM28, SLC36A1, SOAT2, MYOC, SP2, SHOX2, FOXG1, NCOR2, XAF1, SORT1, RHBDF1, NKX6-1, MMP14, SUPT3H, ZNF41, PECAM1, PAK6, C2, FAM107A, ENO3, PRRX2, DUSP3, HIF3A, ETV6, PDE1A, NFIA, DIS3L2, SORBS1, CYTH3, PCIF1, PTGIR, PTK2, C16orf89, ZBTB16, ANO6, H2AC20, PPP1R13B, HS3ST3B1, SAPCD2, SLC44A3, ATP2A1, GASK1B, ABLIM3, USP25, RTN2, BCL3, IL17RD, POU2AF1, FAM20A, SFMBT2, DAAM2, IRF7, ENDOD1, ANK2, ADARB1, ADGRG2, PIK3R1, LANCL2, TOM1, SYT9, TRIM8, H2AX, PTPN14, WARS2, HSPB7, PLCB3, ZKSCAN2, FHOD1, PCGF1, CLEC16A, ZBTB12, ZNF514, HOXA4, MITF, HOXA3, DOCK4, PIK3CD, AJUBA, HDAC7, ZNF672, DYRK1B, BSN, DMTN, FLRT2, KHDRBS3, LMX1B, RPS6KA2, NMNAT2, TPPP, MPO, EDN1, RBM19, ARHGEF17, WDR81, INCA1, H2AC13, TLN1, MYH10, SDS, SFRP2, TRAPPC9, TJP1, SLC27A5, FAF1, EBF2, AOX1, PRKD1, PDLIM7, SMARCA2, CRTC3, ATP10A, ZNF219, DENND2A, HS3ST3A1, B3GAT1, GDF6, MAML1, CEMIP, DEAF1, F2RL1, MMP24, NFYC, THAP8, SOST, HSD17B14, SH2D4A, DIAPH3, CAVIN2, ST6GAL2, GAS6, THY1, PNPLA2, CRMP1, SACK1H, MEOX1, ARHGAP32, TRIM21, ALDH4A1, KANK4, OTUD7A, PIP4K2A, PTPRD, AHNAK, IL17RB, MYLK, PTK2B, LPL, ZIC3, LMOD1, OCA2, HAND2, CCR10, TNRC18, NLRP1, OAS1, SOX8, ETNPPL, LTB4R2, AP1G2, MPLKIP, ADAMTS17, MYG1, MYO7A, NSD2, KLF12, TRANK1, MAZ, PDE2A, ELMO1, MAF, SYNJ2, MORC2, PSMB8, RNPEPL1, PLCL2, RTN4R, PARVA, PLCD3, DIPK1B, CMYA5, FAM110B, PDP2, FOXN3, RAC3, FAM110C, KDM8, HGFAC, GSC2, PHF8, ELF3, NDST1, ALPK1, FLNB, THOC6, HOXC13, NCOA1, CITED1, RGS12, NLRC3, PRKRA, LEP, ADIRF, HSPB8, AMOT, ENPP2, SMARCD3, RSAD2, PPARG, GLI2, IFIH1, GRHL2, KCNS3, DUSP23, ZNF207, ARHGDIB, ALDH1L1, PRDM16, BCAR1, INPP5A, ESYT1, DCAF6, PLCB1, HPGD, HSD11B2, ACVRL1, NTRK2, PDE6B, LRRC32, SNX29, ZMIZ1, PTPRJ, CREBBP, TGFB1I1, GPER1, NRDE2, NID1, DUOXA1, FBLIM1, HOXD3, IKZF4, SIX2, FAHD1, MMP23B, RNF169, ACP5, TM7SF2, PHC1, RFTN1, HOXA7, PIMREG, TTC7B, EYA2, IRX1, NKX2-2, EBF3, F2R, LIF, NOTCH1, FOXD1, XKR4, FERMT3, ALDH1A1, FMNL1, MLC1, RUNX1, BAMBI, EYA4, MOCS1, ZNF467, POLR2A, FCHO2, TLR9, PML, EN1, HMX1, CRIM1, ASS1, FZD4, PLA2G6, STS, CELF2, ARHGAP10, EPHX2, HMBOX1, DNASE1L3, TANGO2, ATP8B1, MAEL, CDC42BPB, ZNF423, DDX17, ZFHX2, FLI1, MICAL3, LASP1, GLDC, STIM2, BARX1, NUPR1, PLCD1, NTRK3, KLF15, MED15

Column: mmc8.xls-annotion-Unnamed_3
Caption: Table S8
Genes (143): FHIP1A, ADGRL3, METTL25, EXOSC8, CAPN8, SH3PXD2A, CADM2, HSD17B12, BAALC, SESTD1, NXPH1, TNRC6B, FAF1, TRAPPC9, USP21, JCAD, RND1, CEP57, FKBP1B, SPPL3, TMC5, GREB1L, CDK6, LANCL1, PDZRN4, IFNAR2, TNRC6A, ADAM22, PLCZ1, RPS6KA2, CCDC170, INSC, NAALADL2, FRYL, RBMS3, BABAM2, MGAT5, WDR1, ANKS1B, MYO5A, CAMK1D, P4HA1, UTRN, PDE4DIP, ULK4, UGGT2, MSRA, MDGA1, GCC2, ZNF177, PLCL1, CEP41, NRXN1, RBPJ, EPB41L4A, ASH1L, DOCK8, CENPP, CDK19, KCNIP4, UACA, MUC5AC, DDR2, CHRNA1, RCL1, FBXL7, KBTBD11, TNC, PLD5, GMDS, ACOT11, SLCO1A2, TPCN2, MYO7B, AFF3, PRLR, KCNH5, ZNF148, STARD3NL, RUNX1T1, ZNF438, ARHGEF4, AARS1, KHDRBS2, LIFR, VPS37A, PRELID2, ABI1, CNOT6, LIN52, RBFOX2, TTLL7, SPATA6, ZNF655, ATF6, RPTOR, RSF1, FAM13A, ABTB2, SLC43A3, EPS15L1, ASCC3, ATP13A4, TOX, VTI1A, ACOXL, CORIN, PIK3C2G, LRRTM4, GRM7, ACO2, BSPRY, PCNX2, NFX1, PCDH9, DTNB, TMPRSS15, ABCF2, CCSER1, COL25A1, EPB41L5, ZFAT, PDE11A, KLF7, GFRA1, SLC10A1, OXSR1, LRRIQ3, RSBN1L, GUCY1A2, DOCK1, DLGAP4, GHR, SHOC1, ZHX3, CDH18, SUGCT, HIBADH, TMEM178B, SRPK2, ZNF804A, YIPF7, MDN1

Column: mmc8.xls-annotion-Unnamed_5
Caption: Table S8
Genes (16): ASH1L, PLD5, NRXN1, CCSER1, TMEM178B, AARS1, GRM7, ANKS1B, ZNF438, PDZRN4, CADM2, SPPL3, MSRA, FKBP1B, TNRC6A, ZNF655

Column: mmc1.xls-Sheet1-Unnamed_1
Caption: Table S1
Genes (511): DENND2C, BDKRB1, HPSE, LEPR, BCL2L11, PFN4, CLDN16, FGF22, LGI3, WASF1, STK32C, GPC2, RND2, RIIAD1, PLS1, SALL2, TNFRSF25, ANKRD61, CACNA1G, IBSP, AKAP6, LRRC25, PPFIA3, MTUS1, NRG1, SCN2A, ANGPTL1, CCDC136, ARRB1, SLC6A4, SLC16A13, EMILIN2, PCDHGA7, PHF7, CAGE1, MMP28, EGR3, HECTD2, EXTL2, FBXO41, CEBPA, CHAC1, NPY1R, PCDHGA4, OSCAR, SLITRK5, ABCA2, BCAR3, DRC11, COL17A1, KIF26B, MAPK4, CAMKV, COL15A1, EEF1A2, NOL4L, BDNF, BMF, FGF11, PCDHB15, OPRL1, PIANP, RHOH, TTC23L, IGSF3, ZKSCAN4, MAGEL2, ZNF484, CFAP300, TANC2, PRR15L, PCNX2, SMOC2, KCNK1, IL1RN, EFNB2, DGKE, FAM133A, GLI1, PLCL1, SH3BGRL2, RASGRF2, RAB36, LRRC3B, PRRT2, ATP7B, LMTK3, ALOX12, RSPH14, C4orf54, RAB40B, NIM1K, IRAK1BP1, MARVELD2, VAX1, TNNI3, CCT6B, SMIM5, PKD1L3, TRIM45, REPS2, VSTM2L, PHLDA2, RNF128, RETREG1, ZBED3, SIM1, NOD2, AGMO, SULT1B1, GCNT4, PITX3, SPTLC3, AGAP2, SAMD12, NTF4, RSPH1, ALDOC, CCDC69, QPCT, FOSB, ATL1, ENPP5, KCNN1, PRSS33, PDE1B, CHN1, GSAP, IGFBP1, NHERF4, C7orf57, MPP2, RBM47, RIPPLY2, CPE, NDRG4, MPPE1, PAX8, ELOVL4, SYT3, HEPH, SCN3A, TC2N, CLSTN3, RHPN1, LIN7A, ITGAE, FBXO15, ARID3B, PHOSPHO1, CYS1, NSG1, SLC6A17, ANK3, AXIN2, PGF, PRKCG, CDH8, IMPG2, HOXB8, SEMA3G, GPR84, NEURL1B, MAP6D1, WDR93, PRRT3, PGAP1, RASSF4, ZNF300, TLX2, SP5, DPYSL4, LRFN1, S1PR1, SLC29A4, MEST, NRN1, ACP3, IGSF6, RTN4RL1, CATSPERG, IL1A, MPZL3, POPDC1, TRPS1, PSAT1, ACER2, MMP17, GCA, SLC38A3, TUBB4A, ZFHX3, CAMK4, NCKAP1L, IMPA2, KCNG1, CD83, TNNT1, CHST1, TNFSF15, PCP4L1, CPZ, GATM, SMOC1, PRTG, TRPM4, ARHGEF37, KCNJ15, CIMIP2B, CLDN4, PACSIN1, MYB, MCF2L2, GRB14, GLRB, FILIP1, DLK2, MYBPH, MAP2K6, MDFI, PIP5KL1, CCDC73, RAPGEFL1, BFSP2, UROC1, FN3K, TAGLN3, CHAD, SOBP, PKIB, DGAT2, ADGRL1, C20orf96, TMEM229B, NUDT13, EFNA2, CTLA4, TMEM151A, CACNA1A, LHX8, SLC35G2, MAP1LC3C, EHD3, TRPV4, MIOX, KCNH7, RAB27B, KLF11, CD274, NAIP, PTGDR, KCTD8, CERS4, AR, RPRML, ZNF365, RASL10B, STOX2, KPNA5, RNF157, ACSM3, SH2D1B, TMCC3, CCL20, CA9, FBXO2, BICDL1, GPR68, SNPH, EPHB3, C1QTNF2, FRRS1, FAM131C, NXPH4, NTN1, CD200, IL36A, KBTBD6, EVI2B, JAKMIP3, GRIN3B, TTC39A, GAL, ANKRD22, SEC16B, SLC1A4, C3orf80, NEB, KLHL32, TGFA, LIPG, DOCK10, IL33, LPXN, CABP1, LSAMP, GRIK5, GMPR, RIMS3, ENTPD3, COLEC10, TPH2, ACOT6, SPP1, GALNT6, SH2D5, MCTP2, PRKG2, HSPA6, WNK2, DLX3, NPL, NCALD, PODXL2, DLX4, RORA, CRADD, NIPAL1, STAP2, CSPG5, AMIGO1, FOXP2, REL, CLVS1, CNNM1, VASH1, TNFRSF11B, RAB3A, BEAN1, S100A8, TPPP2, HAS1, ADAMTS12, SVOP, ADAMTS4, MMP16, PSD4, CPNE6, TRIM46, RAB30, PAQR9, SHCBP1L, BEND5, PGR, SRL, RGS10, LYSMD2, ARSI, PSD, CALB1, RNF122, SLC45A3, SHROOM1, RBM24, ISL2, SLC18A2, STC1, RHBG, SCN8A, PCDHB14, FAM184B, GPR3, TTC39B, TSSK4, UPP1, RTN4RL2, TFR2, UBE2QL1, CCL24, KLHL23, HEY1, WNT5A, PDE9A, WHRN, ERG, GRIA3, PARM1, SLC6A2, INPP4B, MAB21L2, LLGL2, ADGRB2, DLG3, CADM3, FOXC2, GLCCI1, CA11, CREB3L3, IRF5, PPM1J, CYP7B1, F11R, TM6SF2, LARGE2, GPR18, MACROH2A2, ARHGEF19, FADS6, HOXB9, PTPRN, TTC39C, PON1, MCIDAS, CACNA1C, TCF7, MASP1, INHBE, PLAG1, SAXO6, TMEM102, PRRT4, GPRC5A, DSP, GPR143, HCST, PCYT1B, KCNK7, CAMK1D, SCN1A, SDC2, MSI1, RHBDL3, CLXN, ZNF827, SMIM1, TUBAL3, BRSK1, RAD51B, PAK3, SHANK1, CDKL5, RAB42, PHKA2, TBX5, DRC12, ABI3BP, TMEM190, EFEMP1, GLDN, RNF144B, TACC2, LUM, CYYR1, ITGA4, IL2RA, SHISA7, POPDC3, SCAMP5, VAT1L, CFAP73, AMPD3, DRC2, TMC8, DYSF, DPYS, STARD10, EPHB6, TFPI, KIAA1958, UNC5B, DEPDC7, CBLN4, RAB19, PROSER2, NRL, PAX9, DAGLA, FZD9, FEZ1, SLC1A3, IFITM5, SLC28A1, NPAS1, MDH1B, GASK1A, ERICH4, CREB5, EMB, NTNG2, PSTPIP2, FOXF1, UNC13D, PRR5L, ANPEP, SGTB, NBEA, CSDC2, NME9, RAB3B, GARIN5A, NIBAN1, ZC4H2, PPP2R2C, HGF, RGS17, USP13, CCDC85C, TXLNB, LPAR2, KIAA0319, PDE4B, CCDC125, NPY5R, CD40, CASQ2, HTR2C, GPR156, P2RY1, PLN, GNMT, ARHGEF4

Column: mmc1.xls-Sheet1-Unnamed_12
Caption: Table S1
Genes (354): PPARG, KAZN, UCP2, ID4, LRRN2, KAZALD1, SPATA9, ZNF165, SFRP2, HSD17B14, SPON1, HTRA3, CELF2, H2AC21, BAMBI, ZBTB20, RARB, CCL27, PODNL1, DNHD1, KCNK5, TTYH1, TSPOAP1, CYGB, SNX10, FBXO24, FMNL1, PTCRA, AQP11, GPM6B, DZIP3, LEAP2, C16orf90, FOXD1, LSR, CYP24A1, PRKG1, BMPER, PPP1R3E, VAX2, PARP12, CLEC12B, LTB4R, WFDC2, LAYN, CPEB3, FRY, ACSS3, MAPT, NIPAL4, CDKN1C, PLXNB3, SPX, MATN3, ZNF296, FABP7, SHLD2, C5AR1, PNPLA7, MEOX1, RBM43, LIF, PTPRD, S100A5, FAM111B, EVA1C, LMO1, ZNF423, ABTB2, NOTCH4, FANK1, GNG3, CDS1, ISG15, BMAL2, NAALAD2, TKTL2, EPSTI1, IQGAP2, SDS, CADPS2, SYCP3, STUM, PTPN4, IL17RE, CDON, STS, TSPAN1, ZFPM2, NFIB, TULP1, KRT19, ADAMTSL3, SLC7A2, ANK2, ARMC2, TBX20, GNG8, TMEM184A, PNLDC1, ARHGAP4, HS3ST2, SLC27A5, NAGS, NMNAT3, TLCD2, SWT1, H2AC20, MAEL, PDE1A, NANOS3, ELMO3, CPT1B, CD1D, SMPD3, LAPTM5, PRX, DKK1, OCA2, ZFAT, SORBS1, XAF1, C10orf62, NMNAT2, WNT9A, HOXA3, CCL5, TLDC2, AKAP5, NCF1, IL15, CAMKK1, ARHGEF28, CTHRC1, SLC26A4, KLF12, EN1, CSF1R, KLHL33, GCNT3, PEMT, TNFRSF13C, ZKSCAN2, FLI1, NLRP1, GSDME, HPGD, EML6, AMN, PDGFA, KCNE4, KLF2, SLIT3, TGM1, FAM180A, SPAAR, ARRDC5, SORBS2, ALDH1A1, SYDE2, CFAP141, CCL19, CDC50B, LHX2, ITPR3, MATCAP1, FAM78A, HOXC11, CLIC5, ING3, HEMK2, ALPK1, DMTN, SLC12A7, ADAMTS15, FOXC1, RENBP, DOCK11, HHEX, TAFA5, LRRC32, RIPOR3, FBLN1, SPAG4, KCNA3, GNA14, SNED1, MN1, LRRN1, CPNE7, CCDC191, SLAMF9, KBTBD8, GNA15, ZNF467, DYNC2H1, H1-2, TRIM36, TMTC2, MAPK8IP2, AMOT, CMKLR1, SCNN1A, ANKS4B, RIMS2, TIMP4, PRR15, GPR176, INAVA, NTRK2, FAM13C, NYX, MBNL3, HOXA4, OPHN1, MLPH, MYLK2, H1-5, ADAMTS17, SCUBE2, SLC25A21, FAM20A, IL33R, CEP128, RASSF7, PAQR8, TGM2, TSSK6, HSPB8, TSPAN2, PTGIR, DUSP2, RBM38, MID1, RPS6KA2, ATP5MK, HVCN1, NYNRIN, TSPYL5, PIK3CD, SPACDR, RET, FAM107A, WNT4, C3orf70, NRIP3, TAS2R40, BCAS3, FRMD3, DAPK1, AOX1, PFKFB2, IRF7, APBB1IP, RHOU, ADRA1B, TTLL11, BARX1, HAND2, MYOCD, ZC2HC1C, TCAIM, CNGA3, SEC14L5, SEMA4B, C9orf43, OAS1, WFDC10A, LTC4S, TET1, PELI2, ADGRD1, SERPIND1, DTWD2, BEND3, SAMSN1, DCDC2B, PABPC1L, INHA, SLCO2A1, DRC8, CMPK2, EFHD1, SCIN, PCDH7, LDOC1, REEP2, ACVRL1, CRYBB1, NTN3, TRANK1, LENEP, RRAD, HLX, ABCA6, FGD3, TACSTD2, IGF1, CFAP68, RIN3, GDF10, CAPS, ITGA2, SYNGR3, KCNMB3, FGL2, BCL2, PPP1R3G, ATP10A, ALPL, CNIH3, ROBO2, RNASEL, LEP, A3GALT2, AMIGO2, SYT9, SPATA18, ZC2HC1B, ZNF704, ELMO1, SMPDL3A, SLC16A4, CREB3L4, TBX6, TRAF3IP3, GPR17, CMKLR2, S100A6, SH2D2A, DAAM2, DMRT2, CEP85L, F2RL3, TIFA, HOXD3, CCR10, SLCO3A1, SAPCD2, INA, SYNGR4, SESN3, MTFP1, LYN, SLC23A1, AZGP1, KCNIP4, BGLAP, ZFP37, RSAD2, IL17RD, MLH3, PLAC8L1, CD36

Column: mmc18.docx-0-Gene
Caption: Table S18
Genes (7): RND1, PLCL1, MFGE8, FABP4, GAPDH, KLF11, ACTG1

Column: mmc9.xls-KEGG_of_DMRs-Unnamed_6
Caption: Table S9
Genes (11): EXTL3, GRM7, ERBB4, FANCL, TBXAS1, HDAC9, FHIT, NEO1, CACNA2D1, GALNTL6, DGKI

Column: mmc16.xls-network-Table_S16_Construction_of_regulation_network
Caption: Table S16
Genes (93): IFNAR2, CHRNA1, CEP57, HSP90AA1, ASH1L, CORIN, CBS, AHSG, EPS15L1, LIN52, TUBA1A, LRRTM4, TET2, CS, CKB, MBD1, GUCY1A2, DDR2, SESTD1, RBMS3, USP21, MECP2, ABCF2, CDK6, ABI1, SLC10A1, FRYL, ATP5F1B, TUBA1B, FBLN1, ITIH4, TRAPPC9, DNMT1, GBA3, ENO1, H2AX, KCNIP4, GCC2, TNRC6A, RSF1, A1BG, COL25A1, CCSER1, BABAM2, PIK3C2G, SNAP91, CCDC170, RBPJ, AARS1, ACOT11, DNMT3A, MDN1, NRXN1, ALB, MYO5A, GREB1L, MBD2, CEP41, HSPA9, LANCL1, MBD4, HSPA8, RPTOR, GMDS, TET1, LUZP2, RPS6KA2, MBD3, GHR, LAMB1, DTNB, ACTG1, PCNA, LRRIQ3, CNOT6, TET3, MACROH2A2, MGAT5, CADM2, EXOSC8, DNMT3B, CD44, APOH, ACO2, MLF1, STXBP1, NID1, CDK19, DOCK1, DPYSL2, KCTD8, LAMC1, TNRC6B

Column: mmc16.xls-network-Unnamed_1
Caption: Table S16
Genes (93): ATF6, NRXN1, TRAPPC9, CBS, DOCK1, FRYL, UTRN, TET2, NID1, ENO1, ACO2, HSP90AA1, LAMC1, SNAP91, H2AX, TET1, NCALD, CEP57, MSRA, TTLL7, PLCZ1, GMDS, ZNF804A, VTI1A, RPS6KA2, MECP2, RPTOR, THSD7B, P4HA1, ROBO1, UHRF1, SLC10A1, LANCL1, APOH, MYO7B, RUNX1T1, MACROH2A2, PCNA, UGGT2, DNMT3A, NXPH1, CEP41, PRLR, HSPA8, MBD3, OXSR1, LAMB1, ZNF148, RCL1, MBD4, ALB, DNMT3B, IFNAR2, TET3, HIBADH, RBMS3, RND1, TF, CKB, RBFOX2, PDE11A, RSF1, VPS37A, CD44, KCNIP4, MYO5A, GFRA1, HSPA9, TUBB2B, VIM, YIPF7, TNRC6B, RBPJ, MDN1, CDK6, TMPRSS15, TNRC6A, SPPL3, PDZRN4, MGAT5, ATP5F1B, WDR1, MBD1, AHSG, CS, MBD2, SLCO1A2, ACTG1, STXBP1, ITIH4, DPYSL2, DNMT1, SLC38A4
